Paper: PMC5578168
Source: Rummagene, which extracts columns of genes from supplementary tables. Genes are given as human symbols even where the study used another organism, and not in the table's order.

Column: ijms-18-01779.nxml--Antibody
Caption: were higher compared to those cultured in DMEM/FBS in both FACS and qRT-PCR analyses (**Table 1**)  Stain Index (SI) values of FACS analysis for detection of positive and negative MSC biomarkerCD29P9CD44CD73CD90CD105CD34CD45HLA-DR
Genes (6): CD44 THY1 CD34 NT5E ITGB1 PTPRC
